Paper: PMC10234622
Source: Rummagene, which extracts columns of genes from supplementary tables. Genes are given as human symbols even where the study used another organism, and not in the table's order.

Column: v1.xml-Table_1-Gene_symbol
Genes (17): ASPN, CD163, COL14A1, FCN3, FRZB, HBB, IL33R, LUM, LYVE1, MXRA5, MYH6, NPPA, OGN, PLA2G2A, SERPINA3, SFRP4, VSIG4

Column: v1.xml-Table_2-Gene_symbol
Genes (19): AOX1, ASB14, ASPN, CD163, CYP4B1, DSC1, FCN3, FRZB, HBB, IL33R, MGST1, NEB, NPPA, OGN, PLA2G2A, SERPINA3, SERPINE1, SFRP4, SLC27A6
